Paper: PMC11516096
Source: Rummagene, which extracts columns of genes from supplementary tables. Genes are given as human symbols even where the study used another organism, and not in the table's order.

Column: ADVS-11-2404853-s003.docx-1-Gene
Genes (34): ADAM33 ADGRA2 ANGPTL4 AURKA CA9 CCNB1 CDC25A CDCA8 CNRIP1 CXCL1 EHD2 FOXM1 IL6 JAM3 LDHA LHFPL6 LRP1 MAD2L1 MCM10 ODC1 PDK1 S100A10 SKA1 SLC2A1 SLC7A11 SMOX SMS SPARCL1 SRM TNS2 TPX2 UBE2T VEGFA ZCCHC24
